Paper: PMC13572703
Source: Rummagene, which extracts columns of genes from supplementary tables. Genes are given as human symbols even where the study used another organism, and not in the table's order.

Column: v1.xml-Table_8-Item
Genes (7): PNMA1, PNMA2, PNMA3, PNMA6A, TAAR1, TAAR8, TAAR9

Column: Supplementary_file_1.docx-0-Item
Genes (10): AFF1, EFNA5, PNMA1, PNMA2, PNMA3, PNMA6A, TAAR1, TAAR6, TAAR8, TAAR9
